Paper: PMC6915756
Gene lists read by software from the paper's tables and supplementary files (Rummagene). Names were converted to human gene symbols, whatever the organism studied; row order is not kept.

Column: 41598_2019_55549_MOESM2_ESM.xls-TABLE_1-Unnamed_1
Caption: following a previous study23; details of the related genes are provided in Supplementary Dataset **1**  Supplementary Information
Genes (134): TGFB3, PXDN, LIM2, BCOR, BFSP2, HMX1, DHCR7, ESR1, CRYBA1, PEX12, PEX11B, SIL1, PEX26, PITX2, PEX10, EPG5, CRYBA2, GJA3, CTNND2, CTDP1, HSF4, OAT, PEX13, UNC45B, COL11A1, HYCC1, CRYBB2, GNPAT, CYP27A1, MAF, TMEM114, GALK1, FOXE3, IFNGR1, ABHD12, SIX6, SRD5A3, B3GLCT, RECQL4, SLC25A15, FOXD3, ADAM9, WRN, MVK, CRYBA4, BEST1, CRYGS, CRYGB, GJA8, OCRL, SREBF2, CHMP4B, SLC16A12, GSTM1, ADAMTSL4, CRYBB3, CYP51A1, FBN1, FTO, RAB3GAP1, NOG, COL4A1, NF2, PEX19, OPA3, FYCO1, SC5D, ITM2B, RAB3GAP2, SLC2A1, PEX16, GFER, NHS, FTL, PEX7, SLC33A1, SLC7A14, PEX5L, TMEM70, PEX2, AGK, LMX1B, ERCC2, LCA5, VLDLR, COL7A1, RNLS, NECTIN3, WFS1, SEC23A, BFSP1, COL2A1, FOXC1, FZD4, GJA1, CRYGC, TFAP2A, EPHA2, RAB18, COL18A1, VSX2, APOE, ADAMTS10, SOX2, AGPS, NDP, MYH9, EZR, MTHFR, ALDH18A1, VIM, MIP, KCNJ13, PAX6, CRYAB, PITX3, CRYBB1, TDRD7, IDO1, MAN2B1, PEX6, CRYGD, GSTT1, JAM3, EYA1, CRYAA, LRP5, LCT, NAT2, PEX3, PEX14, ATOH7, GALT, SIX5
